Paper: PMC11459099
Gene lists read by software from the paper's tables and supplementary files (Rummagene). Names were converted to human gene symbols, whatever the organism studied; row order is not kept.

Column: formative_v8i1e60411.nxml-Table_1-GP
Genes (5): CD36, GP2, GP5, GP6, GTPBP1
